Paper: PMC11742461
Gene lists read by software from the paper's tables and supplementary files (Rummagene). Names were converted to human gene symbols, whatever the organism studied; row order is not kept.

Column: 204_2024_Article_3899.nxml-Table_1-Enzyme
Genes (6): CYP1A2, CYP2B6, CYP2C19, CYP2C9, CYP2D6, CYP3A4
